Paper: PMC12859643
Gene lists read by software from the paper's tables and supplementary files (Rummagene). Names were converted to human gene symbols, whatever the organism studied; row order is not kept.

Column: zookeys-1267-179_article-177123__-s001.docx-0-Fragment_No
Genes (6): F5, F8, F7, ATP5PF, F3, F2
